Paper: PMC5611743
Gene lists read by software from the paper's tables and supplementary files (Rummagene). Names were converted to human gene symbols, whatever the organism studied; row order is not kept.

Column: tp2017177x1.docx-0-Symbol
Caption: Click here for additional data file
Genes (81): ADD3, AKR7A2, AMD1, ATG7, ATP5F1D, ATP5PD, BANF1, BOLA2, BTG2, CD1D, CD44, CGGBP1, CKLF, COA3, COASY, COMMD1, COX7A2, CXXC5, DDT, DEFA1B, EDF1, EIF3B, EIF4G2, EIF5A, EMC6, EMC7, F2R, FAM177A1, FPR1, GAPDH, GAPT, GBP5, GLRX, HBA1, HBA2, HBB, HLA-E, HSP90AB1, IFI6, IFT38, ITGB2, KIF22, KRTCAP2, LPIN2, MARF1, MED28, MRPL18, MX1, NDUFA11, NDUFA12, NIBAN1, NT5C3A, OAZ1, OSBPL8, OSTC, PAPOLA, PPM1B, PPP1CB, PRR14L, PSMA3, PSME1, PTPRCAP, RAB11A, RANBP1, RANGAP1, RAP1GAP2, ROMO1, RPA2, RPL23A, RPS2, SCYL1, SF3B6, SSU72, TIMM23, TMBIM4, TMEM160, TNFSF12, TPST2, UBL5, YY1AP1, ZC3H11B

Column: tp2017177x1.docx-2-Symbol
Caption: Click here for additional data file
Genes (85): ACP1, AIF1, AP2S1, ARHGEF6, ATP8B2, ATXN7L3, BCL11B, BCL2, BLOC1S1, CARD11, CAT, CCM2, CCND2, COLGALT1, COX5B, COX6B1, COX8A, CREBRF, DAGLB, DRAP1, ETS1, EWSR1, FAF2, FCER1G, GLOD4, GRK5, HLA-A, HNRNPC, HSD17B12, IFI30, IFI35, IGFLR1, ILK, ITGB1, LPIN1, LPP, LTB, MSH6, MTMR11, NDUFA12, NDUFA13, NDUFB8, NIPA2, NUB1, NUP62, OCIAD1, OGT, PCM1, PGGHG, PIK3R1, PKM, PRDX5, PSMA1, PSMB10, PSMB8, PSME1, PSME2, PSTPIP1, PTBP1, PURB, RAB32, RBSN, RNF181, RO60, RPS26, S100A10, SASH3, SDHB, SF3B6, SPCS2, SRP54, SRRM1, SRSF5, SSR2, STAT1, STUB1, SVBP, SYPL1, SYT11, TMEM219, TOP2B, TRIM38, TRIR, TXN, WARS1

Column: tp2017177a.nxml--Gene_symbol
Caption: expression and percentage improvement in symptoms from pre-treatment to the post-treatment time point (P<0.05). **Table 2**  Top genes ranked by association with treatment outcome (percentage improvement in CGI-S)ATP5DHBA2ATP5HLOC646630HSP90AB1TMEM160NT5C3RPL23AF2RNDUFA12PTBP1DAGLBFCER1GLOC647506LOC652493IFI30S100A10LOC642113ACP1SPCS2SRRM1PIK3R1HNRPA1P4STUB1PCM1OCIAD1PSMB10STAT1
Genes (23): ACP1, ATP5F1D, ATP5PD, DAGLB, F2R, FCER1G, HBA2, HSP90AB1, IFI30, NDUFA12, NT5C3A, OCIAD1, PCM1, PIK3R1, PSMB10, PTBP1, RPL23A, S100A10, SPCS2, SRRM1, STAT1, STUB1, TMEM160
